Paper: PMC9716026
Source: Rummagene, which extracts columns of genes from supplementary tables. Genes are given as human symbols even where the study used another organism, and not in the table's order.

Column: fcell-10-1052098.pdf-5-Gene
Genes (15): HOXD3, HOXA2, MRPL58, STX16, FANCC, ESR1, TWIST1, GNA11, SPATA4, TBX4, PLEKHA1, TBC1D12, HOXD4, NDUFS3, MYO5A

Column: fcell-10-1052098.pdf-8-Gene_name
Genes (13): TGFB1I1, GRHL2, THRB, CFAP251, ZNF662, EMP3, ZNF648, COL23A1, PLSCR2, PKN1, SEPTIN5, KCNAB2, TTBK1

Column: fcell-10-1052098.nxml--Gene_name
Caption: processes such as signal transduction, transcription regulation and cell adhesion, among others (Figure 8F). **Table 4**  Top 25 significant differentially methylated CpGs from promoter CGIs/shore regions belonging to the epigenetic signature that differentiates the ITF of lung metastatic uADC and uLMSGRHL2TGFB1I1KCNAB2WDR66COL23A1TTBK1PKN1GP1BB; SEPT5ZNF648EMP3THRBPLSCR2ZNF662
Genes (12): KCNAB2, COL23A1, CFAP251, EMP3, GRHL2, TTBK1, TGFB1I1, ZNF648, PLSCR2, ZNF662, THRB, PKN1
